Source: Rummagene, which extracts columns of genes from supplementary tables. Genes are given as human symbols even where the study used another organism, and not in the table's order.

Genes (125): ABCA4, ADCY10, ANKRD36, APOOL, ARAF, ARID2, ATAD3B, ATP11A, ATP8B3, BRWD3, C1orf94, CACNA1A, CASKIN1, CASR, CBLC, CCDC120, CCDC14, CCDC170, CCKAR, CELSR3, CEP120, CFHR1, COL5A3, COL7A1, CRELD2, CRYBG3, CT45A5, CXorf38, DEFB113, DMXL1, DNAH7, DNAH8, DNPEP, EIF2AK4, ENPEP, ENPP5, FAM3D, FASTKD4, FBN3, FKRP, FLG, GALNT17, GLI3, GRIK1, GRIN2A, GZF1, HDAC9, HERC4, HIPK1, HLA-B, HLX, HMCN1, HRH4, ITM2A, JADE3, JMJD1C, KCNA5, KCND1, KCND3, KIAA0319, KIF2B, KLHL13, KMT2C, KMT5A, LAMC2, LEFTY1, LY96, MAGEA6, MORC1, MPPED2, MUC16, MYB, MYH3, MYO15A, MYO3B, MYT1L, NLGN3, NLRP13, NMD3, NOS2, NPFFR1, OR1L3, OR2L5, PAPPA2, PCDHA7, PMFBP1, POGZ, PORCN, PRAMEF1, PSG3, PTK2B, PTPRN2, PVR, RAB41, RARB, RYR1, SGPP1, SHOC2, SIGLEC9, SLC35F1, SLTM, STARD9, SUN5, SYNE2, TAOK2, TENM1, TH, TIMM23, TMC3, TRRAP, TTN, ULK1, UNC5C, VCAN, VCPIP1, VWA7, WNT3, WNT7B, XYLT1, ZNF335, ZNF521, ZNF804B, ZSCAN18, ZSCAN31, ZSWIM8
Column: tvst-12-2-4_s001.xls-S1-SNVs-Gene_knowngene
Caption: respectively (Fig. 2A; a full list of all SNVs and indels is provided in **Supplementary Table S1**)  Supplement 1

Genes (128): ABCA4, ADCY10, ANKRD36, APOOL, ARAF, ARID2, ATAD3B, ATP11A, ATP8B3, BRWD3, C1orf94, CACNA1A, CASKIN1, CASR, CBLC, CCDC120, CCDC14, CCDC170, CCDC180, CCKAR, CELSR3, CEP120, CFHR1, COL5A3, COL7A1, CRELD2, CRYBG3, CT45A10, CXorf38, DEFB113, DMXL1, DNAH7, DNAH8, DNPEP, EIF2AK4, ENPEP, ENPP5, FAM3D, FASTKD4, FBN3, FKRP, FLG, GALNT17, GLI3, GPR158, GRIK1, GRIN2A, GZF1, HDAC9, HERC4, HIPK1, HLA-B, HLX, HMCN1, HRH4, ITM2A, JADE3, JMJD1C, KCNA5, KCND1, KCND3, KIAA0319, KIF2B, KLHL13, KMT2C, KMT5A, LAMC2, LEFTY1, LY96, MAGEA6, MORC1, MPPED2, MUC16, MYB, MYH3, MYO15A, MYO3B, MYT1L, NLGN3, NLRP13, NMD3, NOS2, NPFFR1, OR1L3, OR2L5, OR4C5, PAPPA2, PCDHA7, PMFBP1, POGZ, PORCN, PRAMEF1, PSG3, PTK2B, PTPRN2, PVR, RAB41, RARB, RYR1, SGPP1, SHOC2, SIGLEC9, SLC35F1, SLTM, STARD9, SUN5, SYNE2, TAOK2, TENM1, TH, TIMM23, TMC3, TRRAP, TTN, ULK1, UNC5C, VCAN, VCPIP1, VWA7, WNT3, WNT7B, XYLT1, ZNF335, ZNF521, ZNF804B, ZSCAN18, ZSCAN31, ZSWIM8
Column: tvst-12-2-4_s001.xls-S1-SNVs-Gene_refGene
Caption: respectively (Fig. 2A; a full list of all SNVs and indels is provided in **Supplementary Table S1**)  Supplement 1

Genes (124): ABCA4, ADCY10, ANKRD36, APOOL, ARAF, ARID2, ATAD3B, ATP11A, ATP8B3, BRWD3, C1orf94, CACNA1A, CASKIN1, CASR, CBLC, CCDC120, CCDC14, CCDC170, CCDC180, CCKAR, CELSR3, CEP120, CFHR1, COL5A3, COL7A1, CRELD2, CXorf38, DEFB113, DMXL1, DNAH7, DNAH8, DNPEP, EIF2AK4, ENPEP, ENPP5, FAM3D, FASTKD4, FBN3, FKRP, FLG, GALNT17, GLI3, GPR158, GRIK1, GRIN2A, GZF1, HDAC9, HERC4, HIPK1, HLA-B, HLX, HMCN1, HRH4, ITM2A, JADE3, JMJD1C, KCNA5, KCND1, KCND3, KIAA0319, KIF2B, KLHL13, KMT2C, KMT5A, LAMC2, LY96, MAGEA6, MORC1, MPPED2, MUC16, MYB, MYH3, MYO15A, MYO3B, MYT1L, NLGN3, NLRP13, NMD3, NOS2, NPFFR1, OR1L3, OR2L5, OR4C5, PAPPA2, PCDHA7, PMFBP1, POGZ, PORCN, PRAMEF1, PSG3, PTK2B, PTPRN2, PVR, RAB41, RARB, RYR1, SGPP1, SHOC2, SIGLEC9, SLC35F1, SLTM, STARD9, SUN5, SYNE2, TAOK2, TENM1, TH, TMC3, TRRAP, TTN, ULK1, UNC5C, VCAN, VCPIP1, VWA7, WNT3, WNT7B, XYLT1, ZNF335, ZNF521, ZNF804B, ZSCAN18, ZSCAN31, ZSWIM8
Column: tvst-12-2-4_s001.xls-S1-SNVs-Gene_ensgene
Caption: respectively (Fig. 2A; a full list of all SNVs and indels is provided in **Supplementary Table S1**)  Supplement 1

Genes (35): AEBP1, CABLES1, CTSA, DENND4B, EIF2B1, FIP1L1, FMNL1, GOT1L1, IKZF4, JAKMIP1, KIAA0040, MXRA5, MYL1, MYO6, NANOS3, ODF1, OR52N1, PHLDA1, RB1, RBMX, ROM1, SCARB1, SDF4, SEMA3F, SEMA4B, SLC35F1, SLC35G2, SMG7, SUPT20HL1, TERF1, TP53INP1, ULK4, VCP, VCX, WNK1
Column: tvst-12-2-4_s001.xls-S1-Indels-Gene_knowngene
Caption: respectively (Fig. 2A; a full list of all SNVs and indels is provided in **Supplementary Table S1**)  Supplement 1

Genes (37): AEBP1, CABLES1, CTNND1, CTSA, DENND4B, EIF2B1, FIP1L1, FMNL1, FRMPD3, GOT1L1, IKZF4, JAKMIP1, KIAA0040, MXRA5, MYL1, MYO6, NANOS3, ODF1, OR52N1, PHLDA1, RB1, RBMX, ROM1, SCARB1, SDF4, SEMA3F, SEMA4B, SLC35F1, SLC35G2, SMG7, SUPT20HL1, TERF1, TP53INP1, ULK4, VCP, VCX, WNK1
Column: tvst-12-2-4_s001.xls-S1-Indels-Gene_refGene; tvst-12-2-4_s001.xls-S1-Indels-Gene_ensgene
Caption: respectively (Fig. 2A; a full list of all SNVs and indels is provided in **Supplementary Table S1**)  Supplement 1

Genes (49): ADGRE3, ARAP3, ARHGAP22, ARHGAP25, BAGE3, BHLHE40, CCDC88B, CFHR1, CRYBA2, DNAI7, EGLN3, IFNA7, ITPK1, ITPRIPL2, KCNA1, KMT2C, KRTAP4-9, LRP6, MACF1, NBPF1, NRK, NT5DC3, OGN, PCLO, PDE3A, PDE4DIP, PHF2, POLDIP3, PRDM9, PRUNE2, RELN, RP1L1, RPS2, SALL3, SC5D, SCN1A, SGPL1, SLC2A12, SNTB2, SPRR2E, SPRYD4, TP53, TRIM49, TTC6, TTN, WNT2B, ZNF536, ZNF717, ZNF750
Column: tvst-12-2-4_s001.xls-S2-SNVs-Gene_knowngene
Caption: respectively (Fig. 2A; a full list of all SNVs and indels is provided in **Supplementary Table S1**)  Supplement 1

Genes (51): ADGRE3, ANKRD36C, ARAP3, ARHGAP22, ARHGAP25, BHLHE40, CCDC88B, CFHR1, CRYBA2, DNAI7, EGLN3, H3C6, IFNA7, ITPK1, ITPRIPL2, KCNA1, KMT2C, KRTAP4-9, LRP6, MACF1, NBPF1, NBPF26, NRK, NT5DC3, OGN, PCLO, PDE3A, PDE4DIP, PHF2, POLDIP3, PRDM9, PRUNE2, RELN, RP1L1, RPS2, SALL3, SC5D, SCN1A, SGPL1, SLC2A12, SNTB2, SPRR2E, SPRYD4, TP53, TRIM49, TTC6, TTN, WNT2B, ZNF536, ZNF717, ZNF750
Column: tvst-12-2-4_s001.xls-S2-SNVs-Gene_refGene
Caption: respectively (Fig. 2A; a full list of all SNVs and indels is provided in **Supplementary Table S1**)  Supplement 1

Genes (50): ADGRE3, ANKRD36C, ARAP3, ARHGAP22, ARHGAP25, BHLHE40, CCDC88B, CFHR1, CRYBA2, DNAI7, EGLN3, HNRNPCL1, IFNA7, ITPK1, ITPRIPL2, KCNA1, KMT2C, KRTAP4-9, LRP6, MACF1, NBPF1, NRK, NT5DC3, OGN, PCLO, PDE3A, PDE4DIP, PHF2, POLDIP3, PRDM9, PRUNE2, RELN, RP1L1, RPS2, SALL3, SC5D, SCN1A, SGPL1, SLC2A12, SNTB2, SPRR2E, SPRYD4, TP53, TRIM49, TTC6, TTN, WNT2B, ZNF536, ZNF717, ZNF750
Column: tvst-12-2-4_s001.xls-S2-SNVs-Gene_ensgene
Caption: respectively (Fig. 2A; a full list of all SNVs and indels is provided in **Supplementary Table S1**)  Supplement 1

Genes (17): AR, ATXN7, BARHL2, COBLL1, FAM174C, FLG2, HEATR5A, IGSF9B, MAML3, MIA2, MYO6, NF1, NUMA1, PLAA, POU4F2, SMARCA2, VCP
Column: tvst-12-2-4_s001.xls-S2-Indels-Gene_knowngene; tvst-12-2-4_s001.xls-S2-Indels-Gene_refGene
Caption: respectively (Fig. 2A; a full list of all SNVs and indels is provided in **Supplementary Table S1**)  Supplement 1

Genes (16): AR, ATXN7, BARHL2, COBLL1, FAM174C, FLG2, HEATR5A, IGSF9B, MAML3, MYO6, NF1, NUMA1, PLAA, POU4F2, SMARCA2, VCP
Column: tvst-12-2-4_s001.xls-S2-Indels-Gene_ensgene
Caption: respectively (Fig. 2A; a full list of all SNVs and indels is provided in **Supplementary Table S1**)  Supplement 1

Genes (60): ABCA12, ABCC9, AMPD3, AR, ARFGEF2, ASCC2, ASIC1, BTG1, CYFIP2, DIS3L2, ELP3, FAM184A, FCGBP, FCGR3A, FHL3, FLG2, FOXD4, GAK, GGN, GOLGA4, GOLGA6L1, HERC2, INSR, KCTD14, KIF2A, KIF2C, KIF3C, KRTAP9-2, LRRC42, MFSD12, MPEG1, MYO5A, NBPF10, NBPF12, ODF1, OR10G7, PACSIN1, PIK3R2, PLCE1, PLIN4, POP1, PRAMEF1, PRRC2C, RAD21L1, RAPGEF3, REG3A, RELN, RINL, SERTAD4, SLC11A2, SLC16A14, SLC24A4, TP53, TPSAB1, UNC13D, ZDHHC5, ZNF575, ZNF615, ZNF699, ZNF717
Column: tvst-12-2-4_s001.xls-S3-SNVs-Gene_knowngene
Caption: respectively (Fig. 2A; a full list of all SNVs and indels is provided in **Supplementary Table S1**)  Supplement 1

Genes (59): ABCA12, ABCC9, AMPD3, AR, ARFGEF2, ASCC2, ASIC1, BTG1, CYFIP2, DIS3L2, ELP3, FAM184A, FCGBP, FCGR3A, FHL3, FLG2, FOXD4, GAK, GGN, GOLGA4, HERC2, INSR, KCTD14, KIF2A, KIF2C, KIF3C, KRTAP9-2, LRRC42, MFSD12, MPEG1, MYO5A, NBPF10, NBPF12, ODF1, OR10G7, PACSIN1, PIK3R2, PLCE1, PLIN4, POP1, PRAMEF1, PRRC2C, RAD21L1, RAPGEF3, REG3A, RELN, RINL, SERTAD4, SLC11A2, SLC16A14, SLC24A4, TP53, TPSAB1, UNC13D, ZDHHC5, ZNF575, ZNF615, ZNF699, ZNF717
Column: tvst-12-2-4_s001.xls-S3-SNVs-Gene_refGene
Caption: respectively (Fig. 2A; a full list of all SNVs and indels is provided in **Supplementary Table S1**)  Supplement 1

Genes (55): ABCA12, ABCC9, AMPD3, AR, ARFGEF2, ASCC2, ASIC1, BTG1, CYFIP2, DIS3L2, ELP3, FAM184A, FCGR3A, FHL3, FLG2, FOXD4, GAK, GGN, GOLGA4, HERC2, INSR, KCTD14, KIF2A, KIF2C, KIF3C, KRTAP9-2, LRRC42, MFSD12, MPEG1, MYO5A, ODF1, OR10G7, PACSIN1, PLCE1, PLIN4, POP1, PRAMEF1, PRRC2C, RAD21L1, RAPGEF3, REG3A, RELN, RINL, SERTAD4, SLC11A2, SLC16A14, SLC24A4, TP53, TPSAB1, UNC13D, ZDHHC5, ZNF575, ZNF615, ZNF699, ZNF717
Column: tvst-12-2-4_s001.xls-S3-SNVs-Gene_ensgene
Caption: respectively (Fig. 2A; a full list of all SNVs and indels is provided in **Supplementary Table S1**)  Supplement 1

Genes (19): ATM, CBX5, DDX27, FCGR1A, HCN1, MKRN2, MRPL45, NBEAL1, NUDT12, OR2AK2, PLIN4, POU4F2, RPL7L1, SLC22A16, SLC7A5, ZNF236, ZNF408, ZNF611, ZNF750
Column: tvst-12-2-4_s001.xls-S3-Indels-Gene_knowngene; tvst-12-2-4_s001.xls-S3-Indels-Gene_refGene
Caption: respectively (Fig. 2A; a full list of all SNVs and indels is provided in **Supplementary Table S1**)  Supplement 1

Genes (19): ATM, CBX5, DDX27, FCGR1A, HCN1, MKRN2, NBEAL1, NUDT12, OR2AK2, PLIN4, POU4F2, RPL7L1, SLC22A16, SLC7A5, ZNF236, ZNF408, ZNF475, ZNF611, ZNF750
Column: tvst-12-2-4_s001.xls-S3-Indels-Gene_ensgene
Caption: respectively (Fig. 2A; a full list of all SNVs and indels is provided in **Supplementary Table S1**)  Supplement 1

Genes (58): ABCG1, ACTL6B, ADAMTSL1, ALKAL1, AOPEP, ARHGAP32, AZIN1, CARNS1, CCNB3, CDK5RAP1, CEP170, CHD5, COL11A2, COL9A2, CSMD1, DCAF8L1, DNHD1, DRC5, FAM135B, GALNT13, HEATR5B, IRF3, KCNK13, KCNU1, KLK4, LCA5, LTF, MATCAP2, MOCS1, MUC3B, MUC6, MYBL1, MYOM2, MYT1L, NLRP5, NOTCH1, NOTCH3, NUMA1, OR5D13, PCLO, PELP1, PLAA, PLD1, POGK, PPFIA3, PPP6R1, RPL10L, SLC17A6, SOCS5, SPDYE1, TAT, UBD, UGT8, VWDE, WDFY4, ZBTB5, ZNF564, ZNF717
Column: tvst-12-2-4_s001.xls-S4-SNVs-Gene_knowngene
Caption: respectively (Fig. 2A; a full list of all SNVs and indels is provided in **Supplementary Table S1**)  Supplement 1

Genes (59): ABCG1, ACTL6B, ADAMTSL1, ALKAL1, AOPEP, ARHGAP32, AZIN1, CARNS1, CCNB3, CDK5RAP1, CEP170, CHD5, COL11A2, COL9A2, CSMD1, DCAF8L1, DNHD1, DRC5, FAM135B, GALNT13, HEATR5B, IRF3, KCNK13, KCNU1, KLK4, LCA5, LTF, MATCAP2, MOCS1, MUC3A, MUC6, MYBL1, MYOM2, MYT1L, NLRP5, NOTCH1, NOTCH3, NPIPB11, NUMA1, OR5D13, PCLO, PELP1, PLAA, PLD1, POGK, PPFIA3, PPP6R1, RPL10L, SLC17A6, SOCS5, SPDYE1, TAT, UBD, UGT8, VWDE, WDFY4, ZBTB5, ZNF564, ZNF717
Column: tvst-12-2-4_s001.xls-S4-SNVs-Gene_refGene
Caption: respectively (Fig. 2A; a full list of all SNVs and indels is provided in **Supplementary Table S1**)  Supplement 1

Genes (58): ABCG1, ACTL6B, ADAMTSL1, ALKAL1, AOPEP, ARHGAP32, AZIN1, CARNS1, CCNB3, CDK5RAP1, CEP170, CHD5, COL11A2, COL9A2, CSMD1, DCAF8L1, DNHD1, DRC5, FAM135B, GALNT13, HEATR5B, HNRNPCL1, IRF3, KCNK13, KCNU1, KLK4, LCA5, LTF, MATCAP2, MOCS1, MUC6, MYBL1, MYOM2, MYT1L, NLRP5, NOTCH1, NOTCH3, NPIPB11, NUMA1, PCLO, PELP1, PLAA, PLD1, POGK, PPFIA3, PPP6R1, RPL10L, SLC17A6, SOCS5, SPDYE1, TAT, UBD, UGT8, VWDE, WDFY4, ZBTB5, ZNF564, ZNF717
Column: tvst-12-2-4_s001.xls-S4-SNVs-Gene_ensgene
Caption: respectively (Fig. 2A; a full list of all SNVs and indels is provided in **Supplementary Table S1**)  Supplement 1

Genes (17): CHD2, FBXW4, FLT4, LOXL3, LRP4, MYL1, PHOX2B, PPARG, SEC24A, SEC62, SLC26A1, SMARCA2, SMPD1, TENT5D, ZC3H3, ZFHX3, ZNF750
Column: tvst-12-2-4_s001.xls-S4-Indels-Gene_knowngene; tvst-12-2-4_s001.xls-S4-Indels-Gene_refGene; tvst-12-2-4_s001.xls-S4-Indels-Gene_ensgene
Caption: respectively (Fig. 2A; a full list of all SNVs and indels is provided in **Supplementary Table S1**)  Supplement 1

Genes (53): AANAT, ADGRB3, ADGRF1, AIRE, ALG13, ARHGAP33, ARID4A, CACNA1H, CHRNA5, COL15A1, CORO1C, CRACD, FHAD1, FLG2, GABRB3, GREB1, HGF, HTATSF1, LIME1, LIN28A, LRP2, LRRC3, MGAT4B, MTR, MUC12, MUC16, MUC7, MYO19, NBPF1, NUP188, OR10X1, PCDHB5, PCDHGA7, PDS5A, PIGO, PKHD1, PLAGL2, PLXNA1, SAMD9, SIGLEC1, SLC14A2, SLC25A51, SLC48A1, SNX2, SNX8, STS, SYT10, TAF6L, TP53, TPTE2, UNC5D, WDR97, ZNF343
Column: tvst-12-2-4_s001.xls-S5-SNVs-Gene_knowngene
Caption: respectively (Fig. 2A; a full list of all SNVs and indels is provided in **Supplementary Table S1**)  Supplement 1

Genes (54): AANAT, ADGRB3, ADGRF1, AIRE, ALG13, ARHGAP33, ARID4A, CACNA1H, CHRNA5, COL15A1, CORO1C, CRACD, FHAD1, FLG2, GABRB3, GREB1, HGF, HTATSF1, LIME1, LIN28A, LRP2, LRRC3, MGAT4B, MTR, MUC12, MUC16, MUC3A, MUC7, MYO19, NBPF1, NUP188, OR10X1, PCDHB5, PCDHGA7, PDS5A, PIGO, PKHD1, PLAGL2, PLXNA1, SAMD9, SIGLEC1, SLC14A2, SLC25A51, SLC48A1, SNX2, SNX8, STS, SYT10, TAF6L, TP53, TPTE2, UNC5D, WDR97, ZNF343
Column: tvst-12-2-4_s001.xls-S5-SNVs-Gene_refGene
Caption: respectively (Fig. 2A; a full list of all SNVs and indels is provided in **Supplementary Table S1**)  Supplement 1

Genes (50): AANAT, ADGRB3, ADGRF1, AIRE, ALG13, ARHGAP33, ARID4A, CACNA1H, CHRNA5, COL15A1, CORO1C, CRACD, FHAD1, FLG2, GABRB3, GREB1, HGF, HTATSF1, LIN28A, LRP2, LRRC3, MGAT4B, MTR, MUC12, MUC16, MUC7, NBPF1, NUP188, PCDHB5, PCDHGA7, PDS5A, PIGO, PKHD1, PLAGL2, PLXNA1, SAMD9, SIGLEC1, SLC14A2, SLC25A51, SLC48A1, SNX2, SNX8, STS, SYT10, TAF6L, TP53, TPTE2, UNC5D, WDR97, ZNF343
Column: tvst-12-2-4_s001.xls-S5-SNVs-Gene_ensgene
Caption: respectively (Fig. 2A; a full list of all SNVs and indels is provided in **Supplementary Table S1**)  Supplement 1

Genes (32): ACIN1, BEND5, CACNA1C, CHD2, CNOT3, FOXG1, GCC1, HLA-DOB, KRT18, MAP7D2, MED1, MIS18BP1, MT1H, NAV3, NCOA3, NIN, NUMBL, PCDH12, POLR1G, PPARGC1A, ROBO1, SERPINB2, SLC22A16, STS, SVIL, TACC2, TMEM170B, TMEM175, TNRC6B, VCP, ZNF512B, ZNF750
Column: tvst-12-2-4_s001.xls-S5-Indels-Gene_knowngene
Caption: respectively (Fig. 2A; a full list of all SNVs and indels is provided in **Supplementary Table S1**)  Supplement 1

Genes (33): ACIN1, BEND5, CACNA1C, CHD2, CNOT3, FOXG1, GCC1, HLA-DOB, KIR2DL4, KRT18, MAP7D2, MED1, MIS18BP1, MT1H, NAV3, NCOA3, NIN, NUMBL, PCDH12, POLR1G, PPARGC1A, ROBO1, SERPINB2, SLC22A16, STS, SVIL, TACC2, TMEM170B, TMEM175, TNRC6B, VCP, ZNF512B, ZNF750
Column: tvst-12-2-4_s001.xls-S5-Indels-Gene_refGene
Caption: respectively (Fig. 2A; a full list of all SNVs and indels is provided in **Supplementary Table S1**)  Supplement 1

Genes (32): ACIN1, BEND5, CACNA1C, CHD2, CNOT3, FOXG1, GCC1, HLA-DOB, KIR2DL4, KRT18, MAP7D2, MED1, MIS18BP1, MT1H, NAV3, NCOA3, NIN, NUMBL, PCDH12, POLR1G, PPARGC1A, ROBO1, SLC22A16, STS, SVIL, TACC2, TMEM170B, TMEM175, TNRC6B, VCP, ZNF512B, ZNF750
Column: tvst-12-2-4_s001.xls-S5-Indels-Gene_ensgene
Caption: respectively (Fig. 2A; a full list of all SNVs and indels is provided in **Supplementary Table S1**)  Supplement 1

Genes (9): BRCA1, ERCC2, ERCC5, FAT1, HNF1A, KDR, PMS2, PTCH1, STK11
Column: tvst-12-2-4_s004.xls-S1-Gene_symbol
Caption: In the exome, samples contained a mean of 11 pathogenic germline variants (**Supplementary Table S4**)  Supplement 4

Genes (6): BRCA1, FAT1, HNF1A, KDR, PMS2, PTCH1
Column: tvst-12-2-4_s004.xls-S2-Gene_symbol
Caption: In the exome, samples contained a mean of 11 pathogenic germline variants (**Supplementary Table S4**)  Supplement 4

Genes (9): BARD1, BRCA1, BRCA2, ERCC5, EXT1, FAT1, HNF1A, PTCH1, SDHA
Column: tvst-12-2-4_s004.xls-S3-Gene_symbol
Caption: In the exome, samples contained a mean of 11 pathogenic germline variants (**Supplementary Table S4**)  Supplement 4

Genes (8): BARD1, BRCA1, FAT1, HNF1A, KDR, POLQ, PTCH1, STK11
Column: tvst-12-2-4_s004.xls-S5-Gene_symbol
Caption: In the exome, samples contained a mean of 11 pathogenic germline variants (**Supplementary Table S4**)  Supplement 4

Genes (7): CHD2, MUC16, NBPF1, SLC22A16, VCP, ZNF717, ZNF750
Column: tvst-12-2-4_s002.doc-0-recurrent_mutated_genes
Caption: provided in Supplementary Table S1. TP53, ZNF750, FLG2, VCP, and ZNF717 mutations were recurrent (**Supplementary Table S2**)  Supplement 2

Paper: PMC9907373
